Paper: PMC4140952
Source: Rummagene, which extracts columns of genes from supplementary tables. Genes are given as human symbols even where the study used another organism, and not in the table's order.

Column: v1.xml-Table_2-Gene
Genes (7): PHLPP1, PTPA, RB1, BRCA2, PTEN, WT1, APC
